Source: Rummagene, which extracts columns of genes from supplementary tables. Genes are given as human symbols even where the study used another organism, and not in the table's order.

Genes (15): RPS26, RPS19, RPS20, RPS18, RPS25, RPS23, RPS17, RPS15, PSMD1, RPS24, RPS16, RPS21, RPS13, RPS5, RPS27
Column: foods-08-00322.nxml--No
Caption: to explore the quality differences of Oviductus Ranae samples from 27 various sampling sites. **Table 4**  The contents of PUFAs in 27 batches of Oviductus Ranae samplesS1S2S3S4S5S6S7S8S9S10S11S12S13S14S15S16S17S18S19S20S21S22S23S24S25S26S27

Paper: PMC6723783
